Source: Rummagene, which extracts columns of genes from supplementary tables. Genes are given as human symbols even where the study used another organism, and not in the table's order.

Genes (1195): A1BG, AAAS, AACS, AAMDC, AASS, ABAT, ABCB1, ABCB6, ABCC3, ABCC4, ABCD3, ABCF1, ABHD11, ABHD12, ABHD14B, ABI3BP, ABLIM1, ABT1, ACAA1, ACADL, ACAT2, ACBD3, ACOX3, ACSL1, ACSL3, ACSS3, ACTA2, ACTR1B, ACY1, ACYP1, ADA, ADD3, ADH1B, ADH5, ADIRF, AEBP1, AFDN, AFM, AGPS, AGR2, AGRN, AGT, AHCYL1, AIFM1, AK1, AK2, AK7, AKAP12, AKAP8L, AKR1B1, AKR1B10, AKR1C1, AKR1C3, ALAD, ALCAM, ALDH18A1, ALDH1A1, ALDH1A2, ALDH1L1, ALDH3A1, ALDH5A1, ALDOC, ALOX15, ALOX5AP, ALPP, AMACR, AMBP, AMPD3, ANG, ANGPTL2, ANK1, ANK2, ANKRD13A, ANKRD44, ANO10, ANXA10, ANXA3, ANXA6, ANXA9, AOC3, AOX1, AP1B1, AP1G1, AP1G2, APCS, APOA2, APOA4, APOBEC3C, APOC1, APOC2, APOC3, APOD, APOE, APOH, ARCN1, ARFGEF1, ARHGAP18, ARHGAP45, ARID2, ARMCX1, ARPC1B, ARPP19, ARRB1, ASPN, ASRGL1, ASS1, ATAD3A, ATP13A1, ATP2A2, ATP6V0D1, ATP6V1B1, AUH, AZGP1, B2M, BAG2, BAG3, BANF1, BASP1, BDH2, BGN, BIN1, BLVRB, BOLA2, BPGM, BST1, BST2, BTD, BTN3A3, C11orf68, C19orf25, C1S, C1orf198, C4B, C5, C6, C7, C8A, C8B, C8G, C9, CA1, CA2, CACNA2D1, CAD, CALB1, CALB2, CALD1, CALML5, CAMK1, CAMK2G, CAMSAP3, CAP2, CAPG, CAPN5, CAPN6, CAPN7, CAPS, CASK, CASP14, CASP6, CAST, CAV1, CAVIN1, CAVIN2, CAVIN3, CBR3, CBX1, CBX5, CCDC50, CCDC51, CCDC6, CCN5, CD109, CD2AP, CD55, CD59, CD5L, CD81, CD9, CDC23, CDC42EP4, CDCP1, CDH1, CDH11, CDH13, CDK4, CDK5, CDK6, CDKN1B, CDR2L, CELF2, CELSR1, CELSR2, CENPV, CERS2, CES1, CETN2, CFD, CFDP1, CFHR1, CFL2, CHGA, CHKB, CHLSN, CHMP3, CHMP6, CHST14, CIAPIN1, CILP, CIRBP, CISD1, CKB, CKMT2, CLDN3, CLEC11A, CLEC3B, CLIC3, CLIC5, CLIC6, CLPTM1, CLSTN1, CLTC, CLU, CMA1, CMAS, CMBL, CNDP2, CNN1, CNOT1, CNPY4, CNRIP1, CNTN1, COG4, COL12A1, COL14A1, COL15A1, COL18A1, COL1A1, COL1A2, COL2A1, COL3A1, COL4A1, COL4A2, COL5A1, COL5A2, COL6A1, COL6A2, COL6A3, COL7A1, COLGALT1, COMMD10, COMMD8, COPA, COPB1, COPB2, COPE, COPG1, COPG2, COPS7A, COPZ1, COQ8A, CORO2B, CORO7, COX4I1, COX7A2, CPB2, CPD, CPM, CPN2, CPQ, CPS1, CPSF2, CPT1A, CPT2, CRABP1, CREB1, CREG1, CRELD1, CRIP1, CRK, CRKL, CROCC2, CRTC3, CRYAB, CRYZL1, CSE1L, CSPG4, CSRP1, CSRP2, CTH, CTNNA2, CTNND1, CTPS1, CTSB, CTSC, CTSS, CUL7, CWF19L1, CXorf38, CYB5A, CYB5R2, CYCS, CYP11A1, CYP1B1, CYP20A1, CYRIB, CZIB, D2HGDH, DAB2, DAG1, DARS2, DBI, DCAKD, DCK, DCN, DCP1A, DCPH1, DCTN6, DCTPP1, DDAH2, DDB2, DDX21, DDX24, DDX39A, DDX41, DDX46, DDX5, DDX52, DEFA3, DES, DHCR24, DHCR7, DHRS11, DHRS2, DHX30, DHX38, DIAPH1, DMAC2L, DMBT1, DMD, DMTN, DNAAF10, DNAJB2, DNAJC2, DNPEP, DOCK2, DOCK5, DOCK8, DPP3, DPT, DPYD, DPYSL2, DPYSL3, DSG2, DSP, DUS3L, DUSP3, DYSF, ECE1, ECI2, EEF1G, EFEMP1, EFEMP2, EFHD1, EFR3A, EGFR, EHD1, EHD2, EHD3, EIF5B, ELMO2, ELMO3, EMILIN1, EMILIN2, EMILIN3, EML2, EML4, ENG, ENGASE, ENO1, ENO2, ENOPH1, ENOSF1, ENPP1, ENPP3, ENPP6, ENSA, ENTPD1, ENTPD5, EPB41, EPB41L2, EPB41L3, EPB42, EPCAM, EPDR1, EPHX2, EPM2AIP1, EPN1, EPPK1, EPRS1, EPS8, EPS8L1, EPS8L2, ERAP2, ERBB2, ERCC3, ERI3, ERLIN1, ERO1A, ETHE1, EVL, EXOC6B, EZR, F11R, F12, F9, FABP3, FAF1, FAM114A1, FAM114A2, FAM3C, FAP, FASN, FASTKD4, FASTKD5, FBLN2, FBLN5, FBN1, FBXO2, FBXO7, FCGBP, FCGRT, FCN3, FERMT2, FGD4, FHIT, FHL1, FHL2, FKBP5, FKBP7, FLNC, FMNL2, FMOD, FN3KRP, FOLR1, FOLR2, FOXK1, FSTL1, FTO, FXR1, FYCO1, FYTTD1, GAA, GABPA, GALE, GALNS, GAMT, GAPDH, GATD1, GATM, GBP4, GBP5, GC, GCN1, GFM1, GFPT1, GGPS1, GGT5, GIGYF2, GIMAP1, GIMAP4, GLA, GLB1, GLIPR2, GLO1, GLOD4, GMDS, GMPR, GNA11, GNAI1, GNAQ, GNAS, GNG12, GNG2, GNG7, GNPAT, GNPDA2, GNPNAT1, GOLGA2, GOLGA4, GOLPH3L, GP2, GPC1, GPC4, GPC6, GPD1, GPD1L, GPD2, GPRC5A, GPRC5C, GPT, GPX3, GPX4, GRAMD4, GSDME, GSTA2, GSTK1, GSTM2, GSTM3, GSTM4, GSTT1, GTPBP1, GYG1, H1-0, H1-10, H1-4, H1-5, HABP2, HACL1, HBA1, HBB, HBD, HBG1, HBG2, HBZ, HDAC6, HDDC3, HDGFL2, HDGFL3, HDLBP, HEBP1, HECTD1, HIKESHI, HK1, HLA-DQA1, HM13, HMBS, HMCN1, HMGA1, HMGB2, HMGN1, HMGN2, HMGN4, HMGN5, HMOX1, HNMT, HOOK1, HOOK3, HRG, HSBP1, HSD17B4, HSP90AB1, HSP90B1, HSPA12A, HSPA12B, HSPA8, HSPA9, HSPB6, HSPD1, HSPE1, HSPH1, HTRA1, HTRA2, HYI, HYOU1, IAH1, IARS1, IDH2, IFI30, IGF2BP3, IGFALS, IGFBP2, IGFBP5, IGSF8, IL16, IL4I1, ILK, IMPACT, INPP1, INPP5D, INSR, INTS10, INTS5, IPO4, IRF2BPL, ISG15, ISLR, ISYNA1, ITCH, ITGA1, ITGA2B, ITGA5, ITGA7, ITGAV, ITGB1, ITGB3, ITIH4, ITIH5, ITPR1, ITPR2, IVNS1ABP, JMJD6, JPT1, JUP, KANK2, KIAA1217, KIF21A, KIF4A, KIF5B, KIRREL1, KLKB1, KNG1, KRT18, KYAT3, KYNU, LACTB, LAMA1, LAMA2, LAMA4, LAMB2, LANCL1, LBP, LBR, LCN2, LDHA, LEMD2, LEMD3, LETM1, LGALS1, LGALSL, LHPP, LIPA, LLGL1, LMAN2, LMAN2L, LMCD1, LMNA, LMNB2, LMOD1, LOXL1, LPCAT1, LPP, LRBA, LRCH4, LRP1, LRPPRC, LRRC20, LRRC57, LRRC59, LTBP1, LTBP2, LTBP4, LUM, LXN, LYAR, LYPLAL1, MACF1, MACROD1, MAMDC2, MAN2A2, MAN2C1, MAOB, MAP1A, MAP1B, MAP3K20, MAPK13, MAPK9, MAPKAPK2, MAPRE2, MARCKS, MARCKSL1, MATN2, MBLAC2, MCAM, MCCC2, MCM2, MCM3, MCM4, MCM5, MCM6, MCM7, MCU, MDN1, ME1, ME2, MEAF6, MEAK7, MECP2, METTL13, METTL16, METTL26, MFAP2, MFAP5, MFGE8, MGMT, MGST1, MIA2, MINK1, MLF2, MMP10, MMP2, MMP7, MMP8, MPG, MPP1, MPP7, MRC2, MRPL17, MRPL58, MSI2, MSR1, MST1, MT-CO2, MTA1, MTARC2, MTCH2, MTFR1L, MTHFD1L, MTR, MUC1, MUC2, MUC5AC, MVP, MX1, MXRA7, MYH11, MYH14, MYL9, MYLK, MYO1C, MYO1D, MYO1F, MYO1G, MYO6, MYOC, MYOF, NAAA, NACC1, NAMPT, NAT1, NAXD, NCALD, NCAM1, NCCRP1, NCF2, NCK2, NCKIPSD, NCOR1, NDRG2, NDUFAF4, NEDD4L, NEK7, NEK9, NEMF, NENF, NES, NEXN, NFIC, NFKB1, NFYC, NHERF1, NHSL3, NIBAN1, NID1, NISCH, NMD3, NNMT, NNT, NOL11, NOL3, NOP2, NPC2, NPNT, NQO2, NR2F2, NRCAM, NRM, NRP1, NT5C, NT5C3A, NT5DC3, NT5E, NUBP2, NUCKS1, NUDCD3, NUDT16, NUDT4, NUMB, NUP210, NUTF2, OAS1, OCIAD2, OCRL, OGFOD3, OGN, OLFM4, OLFML1, OLFML3, OPLAH, OPTN, ORC5, ORM2, OSBP, OSBPL1A, OSBPL2, OSBPL3, P3H4, P4HA1, P4HA2, PACSIN3, PADI2, PAK4, PALLD, PALM, PALS1, PAPSS1, PARVA, PAWR, PAX8, PC, PCIF1, PCYT2, PDCD4, PDF, PDGFRB, PDIA3, PDIA4, PDLIM2, PDLIM3, PDLIM7, PDXDC1, PDXP, PEA15, PEBP1, PEF1, PEX11B, PFKM, PFKP, PGLYRP2, PGM5, PHB2, PHGDH, PHLDB1, PHYH, PHYHD1, PHYKPL, PIN1, PITPNM1, PITRM1, PKM, PKP2, PKP3, PLBD2, PLCD1, PLEC, PLIN1, PLIN2, PLIN4, PLOD1, PLPBP, PLXDC2, PLXNB1, PM20D2, PMPCA, PMPCB, PNP, PNPT1, PODN, POF1B, POGLUT3, POLB, PON1, PON2, POTEE, PPA1, PPHLN1, PPIE, PPM1F, PPP1R12C, PPP1R13L, PPP1R14A, PRELP, PRKACA, PRKAR2A, PRKAR2B, PRKCB, PRKG1, PRNP, PRPH, PRPS1, PRPS2, PRUNE2, PSAT1, PSIP1, PSME3, PSMG4, PSPH, PTDSS1, PTGIS, PTGR3, PTGS1, PTMS, PTPN6, PTPRA, PTPRE, PTPRJ, PTPRS, PUM2, PURA, PURB, PUS7, PWP1, PYCR1, PYCR2, PYGM, QDPR, QKI, QNG1, RAB11FIP5, RAB23, RAB31, RAB32, RAB35, RAB43, RAB8B, RAD23A, RALA, RANBP9, RAP1A, RARRES2, RARS1, RARS2, RASA1, RBBP5, RBCK1, RBM27, RBM47, RBP1, RBP4, RBPJ, RBPMS, RCC1, RDX, RELN, RFTN1, RGN, RIGI, RIOX2, RNF213, RNF31, RNH1, RPA3, RPL29, RPS11, RRAGC, RRAS, RRAS2, RRBP1, RRP1B, RRP8, RSU1, S100A10, S100A11, S100A7, S100A8, S100A9, SAA4, SAMD4B, SAP18, SBDS, SBSPON, SCAMP2, SCAMP3, SCLY, SCO1, SCRN2, SDF2L1, SEC23B, SEC24C, SEC61A1, SEC61G, SELENBP1, SELENOF, SELENOH, SELENOM, SEMA3B, SEMA3C, SEPTIN10, SEPTIN5, SEPTIN8, SERPINA10, SERPINA4, SERPINA5, SERPINA6, SERPINB6, SERPINB8, SERPINC1, SERPIND1, SERPINE2, SERPINF1, SERPINF2, SETD6, SFXN1, SFXN2, SGCD, SGPL1, SH3BGRL, SH3D19, SH3KBP1, SHMT2, SHPK, SI, SIAE, SIGLEC1, SKP1, SLC12A7, SLC12A9, SLC1A5, SLC25A13, SLC25A15, SLC25A3, SLC25A5, SLC25A6, SLC30A1, SLC30A9, SLC35E1, SLC3A2, SLC4A1, SLIRP, SLMAP, SMARCA1, SMARCA2, SMARCB1, SMARCD1, SMC2, SMTN, SNCA, SNCG, SNTB2, SNX18, SOD1, SOD3, SORBS1, SORBS2, SORBS3, SORD, SPAG7, SPARCL1, SPATA18, SPATA20, SPATS2, SPIN1, SPNS1, SPP1, SPTA1, SPTB, SPTBN2, SPTLC2, SQOR, SRPRB, SRPX2, SRSF4, SSC5D, SSR4, ST14, ST6GALNAC1, STAB1, STARD10, STAT1, STAT5A, STAT5B, STAT6, STK38, STK38L, STK39, STK4, STMN1, STOM, STRN4, STXBP1, STXBP2, SUN1, SUN2, SUSD2, SVIL, SYNE3, SYNGR2, SYNM, SYNPO, SYNPO2, TAB1, TACSTD2, TAGLN, TAP2, TARS2, TAX1BP3, TBC1D13, TBC1D17, TBC1D4, TBCEL, TEAD1, TERF2IP, TFB2M, TG, TGFB1I1, TGFBRAP1, TGM3, THBS2, THEMIS2, THYN1, TIMP3, TINAGL1, TKTL1, TLN2, TM9SF1, TM9SF2, TM9SF4, TMA7, TMED1, TMEM165, TMEM205, TMEM43, TMEM68, TMEM87A, TMOD1, TMPO, TMT1A, TMX4, TNFAIP2, TNS1, TNS2, TNXB, TOMM20, TOMM40, TPD52, TPM1, TPPP3, TRAP1, TRIM21, TRIM33, TRIP10, TRIP13, TRMT6, TSC22D4, TSLIG3C, TSSC4, TTC19, TTI1, TTR, TUBA1C, TUBB1, TUFM, TXN2, TYMP, UBAC1, UBE4B, UBQLN2, UBXN6, UCHL1, UNC13D, UPP1, USP4, USP9X, UTP4, VAMP8, VAT1, VCAN, VDAC1, VIL1, VPS13D, VPS53, VTN, VWA1, VWA5A, VWA8, VWF, WARS1, WDR37, WDR46, WDR70, WDR75, WDR81, WFS1, WTAP, XPC, YAP1, YY1, ZAP70, ZBTB20, ZC3H14, ZFPL1, ZNF22, ZNF384, ZNF512, ZSCAN18
Column: 41467_2023_43282_MOESM6_ESM.xlsx-Sheet1-Supplementary_Data_3_Dysregulated_proteins_in_EOC
Caption: (adj.P value < 0.01 and |log2 (fold change)| >1, Fig. 2a and Supplementary Data **3**  Supplementary Data 3

Genes (24): CDK4, CDK6, CDKN1B, COL1A1, COL1A2, COL2A1, COL4A1, COL4A2, COL6A1, COL6A2, COL6A3, EGFR, ENO2, GAPDH, HMOX1, ITGA2B, ITGAV, ITGB1, ITGB3, LAMA1, LAMA2, LAMA4, LAMB2, NFKB1
Column: 41467_2023_43282_MOESM9_ESM.xlsx-Sheet1-Supplementary_Data_6_Prognostic_value_of_key_proteins_in_disordered_signaling_pathways
Caption: Cox adj.P values, *adj.P values < 0.05 (adj.P values are shown in Supplementary Data **6**)  Supplementary Data 6

Genes (1870): A1BG, AAAS, AACS, AAMDC, AASS, ABAT, ABCB1, ABCB10, ABCB6, ABCC3, ABCC4, ABCD1, ABCD3, ABCF1, ABHD10, ABHD11, ABHD12, ABHD14B, ABI3BP, ABLIM1, ABRACL, ABT1, ACAA1, ACAD11, ACADL, ACAT2, ACBD3, ACOT11, ACOT8, ACOX1, ACOX3, ACP3, ACSL1, ACSL3, ACSL5, ACSS3, ACTA2, ACTR1B, ACY1, ACYP1, ADA, ADD1, ADD3, ADH1B, ADH5, ADIRF, ADO, ADSS2, AEBP1, AFDN, AFG3L2, AFM, AGA, AGAP3, AGL, AGPAT2, AGPS, AGR2, AGR3, AGRN, AGT, AGTRAP, AHCY, AHCYL1, AHNAK2, AHSG, AIDA, AIF1, AIF1L, AIFM1, AIMP1, AK1, AK2, AK3, AK4, AK7, AKAP12, AKAP8L, AKR1B1, AKR1B10, AKR1C1, AKR1C3, ALAD, ALCAM, ALDH18A1, ALDH1A1, ALDH1A2, ALDH1B1, ALDH1L1, ALDH3A1, ALDH3A2, ALDH3B1, ALDH5A1, ALDOC, ALG1, ALG5, ALOX15, ALOX5AP, ALPL, ALPP, AMACR, AMBP, AMDHD2, AMPD3, ANG, ANGPTL2, ANK1, ANK2, ANKRD13A, ANKRD44, ANO10, ANPEP, ANXA10, ANXA3, ANXA4, ANXA6, ANXA9, AOC1, AOC3, AOX1, AP1B1, AP1G1, AP1G2, AP1M2, AP1S2, AP5Z1, APCS, APEH, APLP2, APOA1, APOA2, APOA4, APOBEC3C, APOBR, APOC1, APOC2, APOC3, APOD, APOE, APOH, APOL2, APPL2, AQR, ARAF, ARCN1, ARFGAP1, ARFGAP3, ARFGEF1, ARFIP2, ARHGAP18, ARHGAP25, ARHGAP4, ARHGAP45, ARHGEF12, ARHGEF2, ARID2, ARL1, ARL3, ARMC1, ARMC6, ARMC8, ARMCX1, ARPC1A, ARPC1B, ARPIN, ARPP19, ARRB1, ASAH1, ASH2L, ASPN, ASRGL1, ASS1, ATAD3A, ATG4B, ATL2, ATOX1, ATP11A, ATP11B, ATP13A1, ATP2A2, ATP5PB, ATP6V0D1, ATP6V1A, ATP6V1B1, ATP9A, ATRN, ATXN3, AUH, AZGP1, B2M, B4GALT1, BAG2, BAG3, BAIAP2L1, BANF1, BASP1, BAX, BCAM, BDH2, BGN, BIN1, BKGD, BLOC1S1, BLOC1S4, BLVRB, BOLA2, BORCS5, BPGM, BPNT2, BSG, BST1, BST2, BTD, BTN3A3, BZW2, C11orf68, C19orf25, C1QC, C1R, C1S, C1orf198, C2, C4B, C5, C6, C7, C8A, C8B, C8G, C8orf82, C9, CA1, CA2, CACNA2D1, CAD, CALB1, CALB2, CALD1, CALML3, CALML5, CAMK1, CAMK2D, CAMK2G, CAMP, CAMSAP3, CAP2, CAPG, CAPN2, CAPN5, CAPN6, CAPN7, CAPNS1, CAPS, CARMIL1, CARS2, CASK, CASP1, CASP14, CASP6, CASP7, CAST, CAV1, CAVIN1, CAVIN2, CAVIN3, CBFB, CBR3, CBR4, CBX1, CBX5, CCDC127, CCDC43, CCDC50, CCDC51, CCDC6, CCN5, CCNY, CCS, CD109, CD163, CD2AP, CD38, CD55, CD59, CD5L, CD74, CD81, CD9, CDC23, CDC42EP4, CDCP1, CDH1, CDH11, CDH13, CDH3, CDIPT, CDK4, CDK5, CDK6, CDKAL1, CDKN1B, CDKN2AIP, CDR2L, CELF2, CELSR1, CELSR2, CEMIP2, CENPV, CERS2, CES1, CETN2, CFAP20, CFD, CFDP1, CFH, CFHR1, CFI, CFL2, CGGBP1, CGN, CHCHD4, CHGA, CHKB, CHLSN, CHMP3, CHMP6, CHST14, CIAO3, CIAPIN1, CILP, CIRBP, CISD1, CKB, CKMT2, CLDN3, CLEC11A, CLEC3B, CLIC3, CLIC4, CLIC5, CLIC6, CLPB, CLPTM1, CLSTN1, CLTB, CLTC, CLU, CLUH, CLYBL, CMA1, CMAS, CMBL, CMPK2, CNDP2, CNN1, CNN3, CNNM4, CNOT1, CNPY4, CNRIP1, CNTN1, COA3, COA4, COG4, COL12A1, COL14A1, COL15A1, COL18A1, COL1A1, COL1A2, COL2A1, COL3A1, COL4A1, COL4A2, COL5A1, COL5A2, COL6A1, COL6A2, COL6A3, COL7A1, COLGALT1, COMMD10, COMMD5, COMMD8, COMP, COPA, COPB1, COPB2, COPE, COPG1, COPG2, COPS7A, COPZ1, COQ6, COQ7, COQ8A, COQ8B, CORO1A, CORO2B, CORO7, COX4I1, COX5B, COX7A2, CPB2, CPD, CPM, CPN2, CPQ, CPS1, CPSF2, CPT1A, CPT2, CPVL, CRABP1, CRABP2, CREB1, CREG1, CRELD1, CRIP1, CRIP2, CRK, CRKL, CRLF3, CRTC3, CRYAB, CRYM, CRYZL1, CS, CSE1L, CSPG4, CSRP1, CSRP2, CSTF2T, CTBP1, CTH, CTNNA2, CTNNB1, CTNND1, CTPS1, CTSA, CTSB, CTSC, CTSS, CTSZ, CUL7, CUTA, CWC27, CWF19L1, CXorf38, CYB5A, CYB5R2, CYB5R3, CYC1, CYCS, CYP11A1, CYP1B1, CYP20A1, CYP51A1, CYRIB, CZIB, D2HGDH, DAB2, DAD1, DAG1, DARS2, DBI, DBR1, DCAF13, DCAF8, DCAKD, DCK, DCN, DCP1A, DCPH1, DCTN6, DCTPP1, DDAH2, DDB2, DDX21, DDX24, DDX31, DDX39A, DDX41, DDX46, DDX5, DDX52, DEFA3, DENND4C, DES, DGUOK, DHCR24, DHCR7, DHODH, DHRS11, DHRS2, DHTKD1, DHX29, DHX30, DHX38, DIAPH1, DIMT1, DIP2B, DIPK2A, DMAC2L, DMBT1, DMD, DMTN, DNAAF10, DNAJB2, DNAJB6, DNAJC19, DNAJC2, DNAJC8, DNAJC9, DNPEP, DOCK2, DOCK5, DOCK6, DOCK8, DPP3, DPP4, DPT, DPYD, DPYSL2, DPYSL3, DPYSL4, DRAP1, DSC2, DSG2, DSP, DST, DTX3L, DTYMK, DUS3L, DUSP3, DYSF, ECE1, ECH1, ECI2, ECM1, ECPAS, ECSIT, EEF1G, EFEMP1, EFEMP2, EFHD1, EFR3A, EGFR, EHD1, EHD2, EHD3, EIF2D, EIF4A1, EIF4E2, EIF4G1, EIF5B, ELANE, ELMO1, ELMO2, ELMO3, EMC3, EMC7, EMD, EMILIN1, EMILIN2, EMILIN3, EML2, EML3, EML4, ENAH, ENDOD1, ENG, ENGASE, ENO1, ENO2, ENOPH1, ENOSF1, ENPP1, ENPP3, ENPP6, ENSA, ENTPD1, ENTPD5, EPB41, EPB41L2, EPB41L3, EPB42, EPCAM, EPDR1, EPHX2, EPM2AIP1, EPN1, EPPK1, EPRS1, EPS8, EPS8L1, EPS8L2, EPX, ERAP2, ERBB2, ERCC3, ERGIC1, ERI3, ERLIN1, ERO1A, ESD, ETHE1, EVL, EVPL, EXOC6B, EXOSC3, EZR, F11R, F12, F2, F9, FAAH, FABP3, FABP5, FAF1, FAM114A1, FAM114A2, FAM3C, FAP, FARP1, FASN, FASTKD4, FASTKD5, FBLN1, FBLN2, FBLN5, FBN1, FBXO2, FBXO7, FCGBP, FCGRT, FCN3, FCSK, FEN1, FERMT2, FGD4, FHIT, FHL1, FHL2, FKBP10, FKBP5, FKBP7, FLNA, FLNC, FMNL1, FMNL2, FMOD, FN3K, FN3KRP, FOCAD, FOLR1, FOLR2, FOXK1, FOXRED1, FREM2, FSTL1, FTL, FTO, FUCA1, FUNDC2, FXR1, FYCO1, FYTTD1, GAA, GABPA, GAK, GALE, GALNS, GALNT11, GALNT2, GALNT4, GAMT, GAPDH, GATD1, GATM, GBF1, GBP1, GBP2, GBP4, GBP5, GC, GCA, GCC2, GCLC, GCLM, GCN1, GDA, GDI1, GFM1, GFPT1, GFUS, GGCT, GGCX, GGH, GGPS1, GGT1, GGT5, GHDC, GIGYF2, GIMAP1, GIMAP4, GIPC1, GLA, GLB1, GLDC, GLIPR2, GLO1, GLOD4, GLRX, GMDS, GMPPB, GMPR, GNA11, GNA13, GNAI1, GNAQ, GNAS, GNB1, GNB4, GNE, GNG12, GNG2, GNG7, GNL3, GNPAT, GNPDA2, GNPNAT1, GOLGA2, GOLGA4, GOLM1, GOLPH3L, GP2, GPC1, GPC4, GPC6, GPD1, GPD1L, GPD2, GPHN, GPNMB, GPRC5A, GPRC5C, GPT, GPX3, GPX4, GRAMD4, GRB7, GRID2, GRSF1, GSDME, GSTA2, GSTK1, GSTM2, GSTM3, GSTM4, GSTO1, GSTT1, GTF2E1, GTF3C4, GTPBP1, GUSB, GYG1, GYS1, H1-0, H1-10, H1-2, H1-4, H1-5, H3-7, H6PD, HABP2, HACL1, HAT1, HBA1, HBB, HBD, HBG1, HBG2, HBZ, HCCS, HCLS1, HDAC2, HDAC6, HDDC2, HDDC3, HDGFL2, HDGFL3, HDHD5, HDLBP, HEATR5B, HEBP1, HECTD1, HEXA, HEXB, HEXIM1, HGD, HID1, HIKESHI, HIP1R, HIPK4, HK1, HK2, HK3, HKDC1, HLA-A, HLA-B, HLA-C, HLA-DPA1, HLA-DQA1, HLA-DQB1, HLA-DRB3, HLA-DRB4, HLA-DRB5, HM13, HMBS, HMCN1, HMGA1, HMGB2, HMGCL, HMGN1, HMGN2, HMGN4, HMGN5, HMOX1, HNMT, HOOK1, HOOK3, HP1BP3, HPX, HRG, HSBP1, HSD17B4, HSF1, HSP90AB1, HSP90B1, HSPA12A, HSPA12B, HSPA2, HSPA5, HSPA8, HSPA9, HSPB6, HSPD1, HSPE1, HSPG2, HSPH1, HTATSF1, HTRA1, HTRA2, HTT, HYI, HYOU1, HYPK, IAH1, IARS1, IDE, IDH2, IER3IP1, IFI16, IFI30, IFI35, IFI44, IFIT1, IFIT3, IGF2BP2, IGF2BP3, IGFALS, IGFBP2, IGFBP3, IGFBP5, IGFBP7, IGSF8, IKBIP, IKBKB, IL16, IL4I1, ILK, IMPACT, IMPDH2, INPP1, INPP5D, INSR, INTS10, INTS5, IPO4, IPO7, IRF2BP1, IRF2BPL, IRF3, IRF9, ISG15, ISLR, ISYNA1, ITCH, ITGA1, ITGA2, ITGA2B, ITGA5, ITGA7, ITGAV, ITGAX, ITGB1, ITGB2, ITGB3, ITGB4, ITGB5, ITIH1, ITIH2, ITIH3, ITIH4, ITIH5, ITM2B, ITPR1, ITPR2, ITPRID2, IVNS1ABP, JMJD6, JPT1, JUP, KANK2, KCTD12, KDSR, KEAP1, KIAA1217, KIAA2013, KIF13B, KIF21A, KIF4A, KIF5B, KIRREL1, KLKB1, KNG1, KRR1, KRT18, KYAT3, KYNU, LACTB, LAMA1, LAMA2, LAMA3, LAMA4, LAMA5, LAMB1, LAMB2, LAMB3, LAMC1, LANCL1, LBP, LBR, LCMT1, LCN2, LDHA, LEFTY1, LEMD2, LEMD3, LETM1, LGALS1, LGALS9, LGALSL, LGMN, LHPP, LIG3, LIPA, LLGL1, LLGL2, LMAN1, LMAN2, LMAN2L, LMCD1, LMNA, LMNB2, LMO7, LMOD1, LONP1, LOXL1, LPCAT1, LPCAT2, LPP, LRATD2, LRBA, LRCH4, LRG1, LRP1, LRPPRC, LRRC20, LRRC57, LRRC59, LSM14B, LTBP1, LTBP2, LTBP4, LTF, LUM, LXN, LYAR, LYPLA1, LYPLAL1, LYZ, MACF1, MACROD1, MACROH2A2, MAMDC2, MAN1B1, MAN2A2, MAN2B1, MAN2B2, MAN2C1, MAOA, MAOB, MAP1A, MAP1B, MAP2K2, MAP3K20, MAP3K5, MAP7D1, MAPK13, MAPK3, MAPK9, MAPKAPK2, MAPRE2, MAPRE3, MARCKS, MARCKSL1, MARK3, MATN2, MAU2, MBD2, MBLAC2, MCAM, MCCC2, MCM2, MCM3, MCM4, MCM5, MCM6, MCM7, MCU, MDC1, MDH2, MDN1, ME1, ME2, MEAF6, MEAK7, MECOM, MECP2, MECR, MED14, MET, METTL13, METTL16, METTL26, METTL3, MFAP2, MFAP5, MFGE8, MGAT1, MGLL, MGMT, MGST1, MGST3, MIA2, MIA3, MICAL1, MIF, MINK1, MIOS, MLF2, MMP10, MMP2, MMP7, MMP8, MMP9, MNDA, MOCS3, MPG, MPI, MPO, MPP1, MPP7, MPST, MRC2, MRPL17, MRPL58, MRPS7, MSI2, MSLN, MSR1, MSRA, MST1, MSTO1, MT-CO2, MTA1, MTA3, MTAP, MTARC2, MTCH2, MTFR1L, MTHFD1L, MTHFS, MTR, MUC1, MUC16, MUC2, MUC5AC, MUC5B, MVP, MX1, MX2, MXRA5, MXRA7, MYH11, MYH14, MYL6, MYL9, MYLK, MYO1C, MYO1D, MYO1F, MYO1G, MYO6, MYOC, MYOF, MZB1, NAA20, NAAA, NACC1, NAMPT, NAPSA, NARS2, NAT1, NAXD, NAXE, NBEAL2, NCALD, NCAM1, NCBP3, NCCRP1, NCEH1, NCF2, NCK2, NCKIPSD, NCOR1, NDRG1, NDRG2, NDRG3, NDUFAF4, NDUFS6, NEDD4L, NEK7, NEK9, NEMF, NENF, NES, NEU1, NEXN, NFIC, NFKB1, NFYC, NHERF1, NHSL3, NIBAN1, NID1, NID2, NIPSNAP1, NISCH, NLE1, NLRX1, NMD3, NME2, NMNAT1, NNMT, NNT, NOL11, NOL3, NOL9, NOP2, NPC1, NPC2, NPM3, NPNT, NQO2, NR2F2, NRCAM, NRM, NRP1, NT5C, NT5C3A, NT5DC3, NT5E, NTPCR, NUBP2, NUBPL, NUCKS1, NUDCD2, NUDCD3, NUDT16, NUFIP2, NUMB, NUP205, NUP210, NUP50, NUTF2, NXN, OAS1, OAS2, OAS3, OAT, OCIAD2, OCRL, ODR4, OGDHL, OGFOD3, OGN, OLFM4, OLFML1, OLFML3, OPLAH, OPTN, ORC5, ORM2, OS9, OSBP, OSBPL11, OSBPL1A, OSBPL2, OSBPL3, OXCT1, P3H3, P3H4, P4HA1, P4HA2, P4HB, PACSIN3, PADI2, PAK4, PALLD, PALM, PALM2AKAP2, PALM3, PALS1, PAPOLA, PAPSS1, PAPSS2, PARK7, PARP4, PARVA, PARVG, PAWR, PAX8, PBX1, PC, PCIF1, PCK2, PCOLCE, PCYOX1, PCYT2, PDCD4, PDF, PDGFRB, PDIA3, PDIA4, PDLIM2, PDLIM3, PDLIM4, PDLIM7, PDXDC1, PDXP, PEA15, PEBP1, PECAM1, PEF1, PEX11B, PFKM, PFKP, PFN1, PFN2, PGD, PGGT1B, PGLYRP2, PGM1, PGM2L1, PGM5, PGRMC1, PHACTR4, PHB1, PHB2, PHF8, PHGDH, PHLDB1, PHYH, PHYHD1, PHYKPL, PI4K2A, PIGR, PIN1, PIP4K2A, PIR, PITHD1, PITPNM1, PITRM1, PKM, PKP2, PKP3, PLA2G4A, PLAA, PLBD2, PLCD1, PLD3, PLEC, PLEKHA5, PLEKHO2, PLG, PLIN1, PLIN2, PLIN4, PLOD1, PLOD2, PLOD3, PLPBP, PLS3, PLTP, PLXDC2, PLXNB1, PM20D2, PMM2, PMPCA, PMPCB, PNP, PNPT1, PODN, POF1B, POGLUT3, POLB, POLR2C, POLR2I, PON1, PON2, POR, POSTN, POTEE, PPA1, PPHLN1, PPIE, PPIH, PPM1B, PPM1F, PPP1CC, PPP1R12A, PPP1R12C, PPP1R13L, PPP1R14A, PPP1R18, PPP1R7, PPP2R2A, PPP3R1, PPP4R1, PRCP, PRDX2, PRDX5, PRELP, PRKACA, PRKAR2A, PRKAR2B, PRKCB, PRKCI, PRKG1, PRNP, PRODH, PROM1, PROS1, PRPH, PRPS1, PRPS2, PRPSAP1, PRPSAP2, PRSS8, PRUNE2, PSAT1, PSIP1, PSMB9, PSMD10, PSME2, PSME3, PSMG1, PSMG4, PSPH, PTBP3, PTDSS1, PTGIS, PTGR3, PTGS1, PTMA, PTMS, PTPMT1, PTPN6, PTPRA, PTPRC, PTPRE, PTPRJ, PTPRK, PTPRS, PTRH2, PUDP, PUM2, PURA, PURB, PUS7, PWP1, PYCARD, PYCR1, PYCR2, PYCR3, PYGM, QDPR, QKI, QNG1, QRICH1, QSOX1, QTRT2, RAB11FIP5, RAB23, RAB2A, RAB31, RAB32, RAB34, RAB35, RAB43, RAB8B, RAD23A, RALA, RALGAPB, RANBP3, RANBP9, RAP1A, RAP1B, RARRES2, RARS1, RARS2, RASA1, RAVER1, RBBP5, RBCK1, RBM27, RBM47, RBP1, RBP4, RBPJ, RBPMS, RCC1, RDH10, RDX, REL, RELN, RER1, RFC3, RFT1, RFTN1, RFX1, RGN, RHOT1, RIDA, RIGI, RING1, RIOX2, RIPK1, RNASET2, RNF114, RNF213, RNF31, RNH1, RPA2, RPA3, RPL13A, RPL19, RPL29, RPL6, RPS11, RPS6KA3, RPTOR, RRAGC, RRAS, RRAS2, RRBP1, RRP1B, RRP8, RSU1, RUSF1, S100A10, S100A11, S100A12, S100A16, S100A4, S100A7, S100A8, S100A9, S100P, SAA4, SACK1H, SAMD4B, SAP18, SARS2, SBDS, SBNO1, SBSPON, SCAF1, SCAMP2, SCAMP3, SCCPDH, SCFD2, SCIN, SCLY, SCO1, SCPEP1, SCRIB, SCRN1, SCRN2, SDF2L1, SDHA, SDHC, SEC23B, SEC23IP, SEC24C, SEC24D, SEC61A1, SEC61G, SEL1L, SELENBP1, SELENOF, SELENOH, SELENOM, SEMA3B, SEMA3C, SEMA4B, SEPTIN10, SEPTIN5, SEPTIN6, SEPTIN8, SERPINA1, SERPINA10, SERPINA4, SERPINA5, SERPINA6, SERPINB6, SERPINB8, SERPINC1, SERPIND1, SERPINE2, SERPINF1, SERPINF2, SERPING1, SETD6, SFN, SFXN1, SFXN2, SFXN5, SGCD, SGPL1, SH2D4A, SH3BGRL, SH3D19, SH3KBP1, SHMT2, SHPK, SI, SIAE, SIGLEC1, SIN3A, SIRT2, SKP1, SLC12A2, SLC12A7, SLC12A9, SLC1A5, SLC25A13, SLC25A15, SLC25A3, SLC25A5, SLC25A6, SLC27A3, SLC27A4, SLC30A1, SLC30A7, SLC30A9, SLC35E1, SLC38A10, SLC3A2, SLC44A1, SLC4A1, SLFN5, SLIRP, SLMAP, SLPI, SMARCA1, SMARCA2, SMARCA4, SMARCB1, SMARCD1, SMC2, SMTN, SNAPIN, SNCA, SNCG, SNTB2, SNX12, SNX18, SNX3, SOD1, SOD2, SOD3, SORBS1, SORBS2, SORBS3, SORD, SORT1, SP100, SPAG7, SPAG9, SPARCL1, SPART, SPATA18, SPATA20, SPATS2, SPCS2, SPIN1, SPINT1, SPINT2, SPNS1, SPON1, SPP1, SPTA1, SPTAN1, SPTB, SPTBN2, SPTLC2, SQLE, SQOR, SRPRA, SRPRB, SRPX2, SRSF4, SSC5D, SSR4, ST14, ST6GALNAC1, STAB1, STARD10, STAT1, STAT2, STAT5A, STAT5B, STAT6, STING1, STK10, STK38, STK38L, STK39, STK4, STMN1, STOM, STRN4, STUB1, STXBP1, STXBP2, SULT1A1, SUMF1, SUN1, SUN2, SUSD2, SVIL, SYK, SYNE2, SYNE3, SYNGR2, SYNM, SYNPO, SYNPO2, TAB1, TACC1, TACSTD2, TAF1L, TAGLN, TAOK3, TAP2, TAPBP, TARS1, TARS2, TARS3, TAX1BP3, TBC1D13, TBC1D17, TBC1D2, TBC1D4, TBC1D5, TBCEL, TEAD1, TERF2IP, TEX10, TF, TFB2M, TFRC, TG, TGFB1I1, TGFBRAP1, TGM3, THBS2, THBS3, THEM6, THEMIS2, THSD4, THY1, THYN1, TIMMDC1, TIMP1, TIMP3, TINAGL1, TKTL1, TLN2, TM9SF1, TM9SF2, TM9SF3, TM9SF4, TMA7, TMBIM1, TMED1, TMED10, TMED3, TMED7, TMEM106B, TMEM109, TMEM165, TMEM192, TMEM201, TMEM205, TMEM33, TMEM43, TMEM68, TMEM87A, TMLHE, TMOD1, TMSB4X, TMT1A, TMX4, TNFAIP2, TNPO2, TNS1, TNS2, TNXB, TOLLIP, TOMM20, TOMM40, TOMM5, TOP2A, TP53I3, TPD52, TPD52L1, TPM1, TPPP3, TRAP1, TRIM21, TRIM33, TRIOBP, TRIP10, TRIP13, TRIP6, TRMT1L, TRMT6, TSC22D4, TSLIG3C, TSPYL5, TSSC4, TST, TSTD1, TTC19, TTI1, TTR, TUBA1C, TUBB1, TUBB2A, TUBB6, TUBGCP2, TUBGCP3, TUFM, TXN2, TYMP, UBA7, UBAC1, UBE2E2, UBE2L6, UBE3A, UBE4B, UBQLN2, UBXN4, UBXN6, UBXN7, UCHL1, UGDH, UGT1A6, UNC119B, UNC13D, UPP1, UQCRH, USO1, USP10, USP11, USP4, USP9X, UTP14A, UTP18, UTP4, VAMP7, VAMP8, VASN, VAT1, VCAN, VDAC1, VIL1, VIM, VIPAS39, VNN1, VPS11, VPS13D, VPS50, VPS53, VTN, VWA1, VWA5A, VWA8, VWF, WARS1, WAS, WDR37, WDR46, WDR70, WDR75, WDR81, WFS1, WIPI2, WTAP, XDH, XPC, XPOT, XRN1, XYLB, YAP1, YES1, YTHDC1, YWHAH, YY1, ZAP70, ZBTB20, ZC3H14, ZFPL1, ZFYVE19, ZHX2, ZMYM3, ZNF185, ZNF22, ZNF326, ZNF384, ZNF512, ZNF787, ZRANB2, ZSCAN18, ZYX
Column: 41467_2023_43282_MOESM10_ESM.xlsx-Sheet1-Unnamed_1
Caption: by comparing each histological subtype with CT separately (Supplementary Fig. 3d and Supplementary Data **7**)  Supplementary Data 7

Paper: PMC10684593
